Paper: PMC10134368
Source: Rummagene, which extracts columns of genes from supplementary tables. Genes are given as human symbols even where the study used another organism, and not in the table's order.

Column: CAM4-12-8490-s001.docx-0-TableS1_Significantly_mutated_genes_contained_in_colorectal_cancer_panel
Caption: 22 In total, 60 SMGs were selected to establish an in‐house CRC panel (Table **S1**)  Table S1  Click here for additional data file
Genes (54): PIK3CA, PTEN, ATM, TGFBR2, APC, KMT2C, CASP8, MLH1, RB1, GPC6, EGFR, ERBB2, NTHL1, LRP5, ERBB3, AXIN2, MIER3, ERBB4, PIK3R1, NF1, MYO1B, EDNRB, BRCA2, PMS1, PTCH1, TRRAP, TP53, FZD3, RNF43, SOX9, MLH3, MAP7, ACVR1B, KMT2D, CREBBP, SLC9A9, TCERG1, SMAD2, CDC27, ARID1A, SMAD3, FBXW7, MSH6, TCF7L2, SMAD4, AMER1, AKAP9, MUTYH, TGFBR1, PTPN12, ACVR2A, MSH2, MSH3, PMS2
